Source: Rummagene, which extracts columns of genes from supplementary tables. Genes are given as human symbols even where the study used another organism, and not in the table's order.

Genes (70): AGR2, AGR3, ASPN, AZGP1, BEX1, CA12, CACNG4, CALML5, CCL19, CEACAM5, CEACAM6, CHAD, CLCA2, CLIC6, CLSTN2, CP, CPB1, CRISP3, CXCL13, CXCL14, DCD, DNALI1, ESR1, GATA3, GFRA1, GP2, GSTM1, HLA-DQA2, IGFBP2, IGL, JCHAIN, KCNJ3, KRT14, KRT16, KRT7, KRT81, LCN2, MAOB, MGP, MMP1, NAT1, NKAIN1, NPY1R, OBP2B, PDZK1IP1, PGR, PPP1R1B, PRAME, S100A1, S100A7, S100A8, S100A9, S100P, SAA1, SCUBE2, SERPINA6, SFRP1, SHISA2, SLC1A1, SLC39A6, SLC44A4, SLC7A2, SLPI, STC2, SUSD3, TAT, TFF1, TFF3, VTCN1, WFDC2
Column: Table2.XLSX-Table_S2-Table_S2_10-year_overall_survival_analysis_on_transcriptome_level
Caption: Click here for additional data file

Paper: PMC8847688
